Gene lists read by software from the paper's tables and supplementary files (Rummagene). Names were converted to human gene symbols, whatever the organism studied; row order is not kept.

Genes (5): ACKR2 DIO2 DIO3 MAB21L3 UBA7
Column: fpsyg-13-1017011.nxml--Variable
Caption: dimensions are connected with their neighbors. Clustering coefficients for the dimensions are given in **Table 5**  Clustering measures per variableBarratD1D2D3D4D5D6D7D8

Paper: PMC9869162
